Paper: PMC12608595
Source: Rummagene, which extracts columns of genes from supplementary tables. Genes are given as human symbols even where the study used another organism, and not in the table's order.

Column: ijms-26-10486.nxml-Table_2-Gene
Genes (5): EI24 CLPTM1L GAPDH IL6R TNS4
